Paper: PMC7943563
Gene lists read by software from the paper's tables and supplementary files (Rummagene). Names were converted to human gene symbols, whatever the organism studied; row order is not kept.

Column: 42003_2021_1842_MOESM4_ESM.xlsx-Supp_Data_1_NE_signature-Gene_Symbol
Caption: Supplementary Data 1-5
Genes (50): ADGRG6 AHNAK ANXA1 ANXA3 AP3B2 BEX1 CAV1 CAV2 CCN1 CHGA CHGB CHRNB2 CRMP1 DPYSL5 EMP1 EPHA2 GNAO1 GNG4 GPRC5A GPX8 HFE IFITM3 IL18 INSM1 ITGB4 KIF1A KIF5C LGALS3 MAPK8IP1 MTCL3 MYOF NABP1 NCAM1 NT5E OSMR PGBD5 RAB39A RHBDF1 RUNDC3A S100A16 SCAMP5 SCG3 SNAP25 SYP TGFBR2 TMEM198 TUBB2B UNC13A WWTR1 YAP1

Column: 42003_2021_1842_MOESM4_ESM.xlsx-Supp_Data_4_innateDB_NE_cor-gene
Caption: Supplementary Data 1-5
Genes (918): AAMP ABCA1 ABCG1 ABL1 ACAP1 ACE2 ACHE ADAM10 ADAR ADCY8 ADIPOQ ADRB2 AGER AHR AHSG AICDA AIM2 AIMP1 AIP AIRE AKAP10 AKNA AKT1 AMFR ANGPT1 ANKRD17 ANO6 ANXA1 ANXA2 ANXA4 AP3B1 APCS APOA1 APOBEC3A APOBEC3B APOBEC3G APOH AQP3 ARF6 ARG1 ARHGAP15 ARRB2 ASCC3 ATF2 ATF3 ATF4 ATG12 ATG16L1 ATG5 ATG9A AVP AXL AZI2 BCAR1 BCL10 BCL2 BCL2A1 BCL3 BDKRB2 BECN1 BGN BID BIRC2 BIRC3 BIRC5 BMX BST2 BTK BTN3A1 BTN3A2 BTN3A3 C1QA C1QBP C1QC C1R C1S C2 C3 C4A C4B C4BPA C4BPB C5 C5AR1 C6 C7 C8A C8B C8G C9 CALCA CALCOCO2 CALM1 CAMK2A CAMKK2 CAMP CAPRIN1 CARD16 CARD18 CARD6 CARD9 CASP1 CASP10 CASP12 CASP4 CASP6 CASP7 CASP8 CAV1 CBL CCDC88A CCL1 CCL17 CCL2 CCL5 CCNA2 CCNT1 CCR3 CCR4 CCR6 CCR7 CD14 CD180 CD1D CD200 CD22 CD27 CD274 CD300A CD300E CD300LF CD36 CD37 CD46 CD53 CD5L CD63 CD8A CDK6 CDK9 CDKN2A CEACAM1 CEACAM8 CEBPB CEBPD CEBPE CFB CFH CFLAR CFP CFTR CHGA CHUK CISH CLEC4C CLEC4D CLEC4E CLEC6A CLEC7A CLEC9A CLTC CMA1 CNOT4 CNOT8 CNPY3 COLEC12 COPS5 COPS8 CORO2A COX5B CR2 CREB1 CRKL CRP CSF2RB CSK CTCF CTLA4 CTNNAL1 CTNNB1 CTSB CTSD CTSG CTSH CTSK CTSS CXCL10 CXCL11 CXCL12 CXCL14 CXCL2 CXCL9 CXCR1 CXCR3 CXCR4 CYBA CYBB CYLD CYTIP DAB2IP DCD DCN DDIT3 DDX1 DDX21 DDX3X DDX41 DDX60L DEFA1 DEFA4 DEFA5 DEFA6 DEFB1 DHCR24 DHX33 DHX36 DHX58 DHX9 DICER1 DLK1 DMBT1 DNM1L DOK3 DR1 DUOX1 DUOX2 DUSP1 DUSP10 DUSP16 DYNC2I2 E2F1 ECSIT EDIL3 EDN1 EFTUD2 EGFR EGLN2 EGR1 EHMT2 EIF2AK2 EIF4E ELANE ELAVL1 ELF1 ELF4 ELMOD2 ELP2 EPOR EPS8 ERAP1 ERN1 ETS1 F11 F2R F2RL1 F2RL2 F2RL3 FADD FANCC FBXW5 FCGR1A FCGR2A FCN1 FCN2 FCN3 FFAR2 FGF7 FLI1 FLT4 FOXA2 FOXO3 FPR1 FPR2 FREM1 FSTL1 FXR1 FZD1 G3BP1 GAB1 GAS6 GATA4 GATA6 GBP2 GJA1 GLI1 GLRX GNAI2 GNAI3 GNB2 GOPC GP2 GPSM1 GRK5 GRN GSK3A GSK3B GSTP1 GZMM HACE1 HAMP HAVCR2 HDAC1 HDAC11 HDAC2 HERC5 HIF1A HIF1AN HLA-E HMGB1 HMGB2 HMGB3 HMGN2 HMOX1 HNRNPL HOXA9 HP HRAS HRG HRH4 HSF1 HSP90AA1 HSP90B1 HSPA14 HSPA1A HSPBP1 HSPD1 ICAM1 IDO1 IFI16 IFI27 IFI6 IFIH1 IFIT1 IFIT2 IFIT3 IFIT5 IFITM1 IFITM2 IFITM3 IFNA1 IFNAR1 IFNB1 IFNGR1 IFNGR2 IFRD1 IGF1 IGF1R IKBKB IKBKE IKBKG IL10 IL12A IL12B IL13 IL13RA1 IL15 IL17A IL17C IL17F IL17RE IL18 IL18R1 IL19 IL1A IL1B IL1R1 IL1R2 IL1RAP IL1RAPL1 IL22 IL22RA2 IL23A IL2RB IL2RG IL31 IL32 IL33 IL33R IL36R IL4R IL6 IL6ST IL7R ILF3 IMPDH2 ING4 INPP5D INSIG1 IP6K1 IRAK1 IRAK1BP1 IRAK2 IRAK3 IRAK4 IRF1 IRF2 IRF2BP1 IRF3 IRF4 IRF5 IRF6 IRF7 IRF8 IRF9 ISG15 ISG20 ITCH ITGA3 ITGAM ITGAV ITGAX ITGB1 ITGB2 ITGB3 ITPR1 ITPR3 JAK1 JAK2 JAK3 JAM3 JMJD6 JUN KAT2B KCNJ8 KHSRP KIR3DL2 KITLG KLK1 KPNA1 LAIR1 LAT LCN2 LEP LGALS1 LGALS2 LGALS3 LGALS4 LGALS8 LGALS9 LGMN LILRA2 LILRA4 LPCAT2 LRRFIP1 LRRFIP2 LRRK2 LST1 LTB4R LTBR LY86 LY9 LY96 LYN MAFB MALT1 MAP1LC3C MAP2K1 MAP2K2 MAP2K3 MAP2K4 MAP2K6 MAP2K7 MAP3K1 MAP3K12 MAP3K14 MAP3K3 MAP3K4 MAP3K5 MAP3K7 MAP3K8 MAPK1 MAPK14 MAPK8 MAPK9 MAPKAPK2 MARCHF5 MARCO MASP1 MASP2 MAVS MBL2 MEFV MERTK MFF MFN1 MFN2 MID1 MID2 MIF MKNK1 MLST8 MMP7 MMP9 MOV10 MSR1 MST1R MTA1 MTOR MUC1 MUL1 MX1 MX2 MYD88 MYH9 NAIP NAMPT NCKAP1L NEU1 NFAT5 NFATC2 NFATC3 NFATC4 NFE2L2 NFIL3 NFKB1 NFKB2 NFKBIA NFKBIB NFKBIE NFKBIZ NKIRAS1 NKIRAS2 NLRC3 NLRC4 NLRC5 NLRP1 NLRP10 NLRP11 NLRP12 NLRP14 NLRP2 NLRP3 NLRP4 NLRP5 NLRP6 NLRP7 NLRP9 NLRX1 NOD1 NOD2 NOS2 NOTCH1 NOX1 NOX4 NOXA1 NR1H3 NR1H4 NR3C1 NR4A3 NRAS NRIP1 NTN1 NUMBL NUP153 NUP214 NXN OAS1 OAS2 OAS3 OLFM4 OPTN ORAI1 OTUB1 OTUB2 OTUD5 OTUD7B P2RX7 P2RY14 PACSIN1 PARD3 PCBP1 PCBP2 PDCD1 PDCD1LG2 PDE12 PELI1 PELI2 PELI3 PGLYRP1 PGLYRP2 PGLYRP3 PGLYRP4 PIAS1 PIAS2 PIAS3 PIAS4 PIK3AP1 PIK3C3 PIK3CA PIK3CB PIK3R1 PIN1 PKLR PKN1 PLA2G2A PLA2G4A PLAUR PLCG2 PLEC PLG PLK1 PLSCR1 PLTP PLXNA4 PMAIP1 PML POLR2F PPARG PPARGC1A PPARGC1B PPIA PPP1CA PPP1CC PPP3CA PPP3R1 PPP4C PQBP1 PRKACA PRKCA PRKCD PRKCE PRKDC PRKRA PRKX PRMT1 PROCR PROS1 PRTN3 PSMA7 PSTPIP1 PTAFR PTCH1 PTEN PTGES PTGES2 PTGS2 PTK2 PTK2B PTMA PTPN11 PTPN2 PTPN6 PTPRC PTX3 PURA PYCARD RAB11A RAC1 RAC2 RAD21 RAD23A RAG1 RANBP9 RARRES2 RASGEF1B RB1 RBCK1 RCAN1 RCOR1 REL RELA RELB REST RETNLB RFTN1 RGMB RGS2 RHBDF2 RICTOR RIGI RIPK1 RIPK2 RIPK3 RNASE7 RNASEL RNF125 RNF135 RNF31 RNF41 RNF5 RORA RORC RPL19 RPS19 RPS6KA4 RPS6KA5 RSAD2 RUNX3 RUSC1 RXRA S100A10 S100A12 S100A8 S100A9 SAMHD1 SARM1 SCAF11 SCAMP5 SCARB1 SCARF1 SCN5A SDC4 SELE SEMA3A SENP2 SERPINB9 SERPINE1 SERPING1 SFTPA2 SFTPD SH2D1A SHARPIN SIAH1 SIAH2 SIGIRR SIGLEC1 SIGLEC10 SIGLEC11 SIGLEC15 SIGLEC5 SIGLEC6 SIGLEC7 SIGLEC9 SIRPA SIRT1 SIVA1 SKP2 SLAMF1 SLAMF6 SLAMF7 SLAMF8 SLAMF9 SLC15A4 SLC22A3 SLX4 SMAD3 SMAD4 SMAD6 SMAD7 SMARCA2 SMARCA4 SMARCE1 SNAP23 SNCA SNX27 SOCS1 SOCS2 SOCS3 SOCS5 SOCS6 SPHK1 SPI1 SPINK5 SPON2 SPP1 SQSTM1 SRC SREBF1 SREBF2 SRXN1 STAP2 STAT1 STAT2 STAT3 STAT4 STAT5A STAT5B STAT6 STIM1 STING1 STUB1 SUGT1 SYK SYP TANK TAX1BP1 TBK1 TBKBP1 TCF4 TECPR1 TET2 THBS1 THRB TICAM1 TICAM2 TIFA TIPE2 TIRAP TLR1 TLR10 TLR2 TLR3 TLR4 TLR5 TLR6 TLR7 TLR8 TLR9 TNF TNFAIP3 TNFRSF12A TNFRSF13B TNFRSF18 TNFRSF1A TNFRSF1B TNFRSF9 TNFSF10 TNFSF11 TNFSF9 TNIP1 TNIP3 TNK1 TOLLIP TP53 TP63 TP73 TPP2 TPSB2 TPST1 TRADD TRAF1 TRAF2 TRAF3 TRAF5 TRAF6 TRAFD1 TRAIP TRAT1 TREM1 TREM2 TREML2 TRIB2 TRIB3 TRIM13 TRIM14 TRIM15 TRIM21 TRIM22 TRIM23 TRIM24 TRIM25 TRIM26 TRIM27 TRIM28 TRIM32 TRIM36 TRIM37 TRIM38 TRIM42 TRIM45 TRIM47 TRIM49 TRIM5 TRIM50 TRIM55 TRIM56 TRIM58 TRIM6 TRIM60 TRIM61 TRIM62 TRIM63 TRIM65 TRIM66 TRIM67 TRIM7 TRIM71 TRIM8 TRIM9 TRPM2 TRPV2 TSC1 TSC22D3 TUFM TXNIP TYK2 TYRO3 UBD UBE2N UBE2V2 UBE2W UBQLN1 UCHL1 UCP2 ULK1 UNC5CL UNC93B1 USP2 USP4 USP7 VASP VDR VEGFA VEGFC VENTX VLDLR VPS45 WAS WDR62 WFDC12 WNT2B WNT3A WNT9B XBP1 XDH XIAP XRCC5 XRCC6 YJEFN3 YWHAE YY1 ZBP1 ZBTB16 ZC3H12A ZC3HAV1 ZFPM1 ZFPM2 ZMYND11

Column: 42003_2021_1842_MOESM4_ESM.xlsx-Supp_Data_5_immune_suppression-Gene_Symbol
Caption: Supplementary Data 1-5
Genes (990): A2M ABCA1 ABCB1 ABCB4 ABCC1 ABCC2 ABCC4 ABCG2 ACE2 ACKR4 ACOX1 ACTA1 ACTL7B ADA ADAM10 ADAR ADCYAP1 ADGRE1 ADGRE5 ADIPOQ ADM ADORA2A ADORA2B ADRB2 AFP AGO2 AGO4 AGT AHCY AHR AICDA AIF1 AIMP1 AIRE AKT1 ALB ALDH1A2 ALK ALOX12 ALOX15 ALOX15B ALOX5 AMOT ANG ANGPT1 ANGPT2 ANXA1 ANXA7 APOA1 APOB APOC1 APOE APOH AR AREG ARG1 ARG2 ARHGAP9 ARHGEF5 ARNT ARRB2 ASGR1 ASGR2 ATF2 ATF3 ATF7IP ATG16L1 ATP2A2 ATP2B4 ATP6AP1 ATP6V0A2 ATP6V0C ATXN1 AVPR1B AXL B2M B3GAT1 BACH2 BAG6 BAK1 BATF BAX BCL11B BCL2 BCL2A1 BCL2L1 BCL3 BCL6 BCLAF1 BECN1 BRAF BTLA BTN2A1 BTN2A2 BTN3A1 C1QBP C1S C2 C3AR1 C4A C4B C5 C5AR1 CA9 CABIN1 CALCA CALR CAMP CARD11 CARD9 CASP3 CASP7 CASP8 CAT CATSPER1 CAV1 CBLB CBS CCDC80 CCL1 CCL17 CCL18 CCL19 CCL2 CCL20 CCL21 CCL25 CCL26 CCL4 CCL5 CCR2 CCR3 CCR4 CCR5 CCR6 CCR7 CCR9 CD101 CD14 CD160 CD163 CD19 CD1D CD2 CD200 CD200R1 CD209 CD22 CD226 CD24 CD244 CD247 CD27 CD274 CD276 CD28 CD33 CD34 CD36 CD38 CD4 CD40 CD40LG CD44 CD46 CD47 CD48 CD5 CD52 CD55 CD58 CD63 CD69 CD7 CD70 CD80 CD81 CD83 CD86 CD8A CD9 CD99 CDC25A CDC42 CDCP1 CDK1 CDK2 CDK5RAP2 CDK9 CDKN1A CDKN1B CDKN2A CDX1 CDX2 CEACAM1 CEACAM6 CEBPA CENPV CENPX CFLAR CHEK1 CHI3L1 CHRNA1 CHUK CIB1 CIITA CLDN2 CLEC12B CLEC1A CLEC2D CLEC4C CLEC4G CLEC6A CLU CMKLR1 CNMD CNOT7 CNR1 CNR2 COMP CORO1A CORT COX6B1 CR1 CR2 CRH CRHR1 CRKL CRP CRTC1 CRYAB CSF1 CSF1R CSF2 CSF2RA CSF3 CSN1S1 CSN2 CSN3 CST2 CTF1 CTLA4 CTNNB1 CTPS1 CTSD CX3CL1 CX3CR1 CXCL10 CXCL12 CXCL16 CXCL8 CXCL9 CXCR2 CXCR3 CXCR4 CXCR5 CXCR6 CYBB CYP1B1 CYP2B6 CYP2C19 CYP2C9 CYP2E1 CYP3A4 CYP3A5 CYTH3 DAB2 DACT2 DAPK1 DBNL DCN DCSTAMP DCT DDX4 DEAF1 DEFB103B DGCR8 DGKZ DGUOK DHFR DHODH DKK3 DKK4 DLL1 DNAJB6 DNMT1 DOCK2 DPP4 DPP8 DPP9 DTX1 DUSP1 DUSP22 E2F2 E2F7 EBAG9 EBI3 EFNA1 EFNB2 EGF EGFL7 EGFR EGR2 EIF2AK3 EIF2AK4 EIF4EBP1 ELANE ENG ENTPD1 EOMES EP300 EPCAM EPHB2 EPHX1 EPOR ERAP2 ERBB2 ERO1A ERV3-1 ERVFRD-1 ERVW-1 ESR1 ESR2 ETS1 ETV5 EXOSC10 F11R F8 FAAH FABP2 FADD FAM107A FAP FAS FASLG FCGR2B FCRL3 FEZF2 FGF2 FGF7 FGL2 FGR FHIT FKBP10 FKBP11 FKBP1A FKBP1B FKBP3 FKBP4 FKBP5 FKBP8 FKBPL FLT1 FLT3 FLT3LG FMO2 FN1 FOLR2 FOS FOXA1 FOXN1 FOXO1 FOXO3 FOXP3 FPR3 FSTL1 FTL FURIN FUT2 FYN G0S2 GAA GABPA GADD45A GALNT7 GATA3 GBP1 GC GCG GDA GDF15 GEM GFI1 GHRL GIMAP5 GLA GLMN GLS2 GMDS GMPS GNRH1 GOT1 GPBAR1 GPNMB GPR15 GPR68 GRIP1 GRN GZMB HAL HAVCR1 HAVCR2 HCST HDAC1 HDAC10 HDAC11 HDAC4 HDAC7 HES1 HGF HGS HHLA2 HIF1A HINT1 HLA-A HLA-B HLA-DMA HLA-DRA HLA-DRB1 HLA-E HLA-F HLA-G HMGB1 HMGCR HMOX1 HMX1 HOXA1 HOXA10 HOXA9 HP HPGD HPGDS HPSE HRH4 HSP90AA1 HSP90AB1 HSP90B1 HSPD1 HSPE1 HSPH1 HTR1A HTR1B HTR2A HYOU1 ICA1 ICAM1 ICAM5 ICOS ICOSLG ID1 IDO1 IDO2 IDUA IFI16 IFI30 IFIH1 IFNA1 IFNA2 IFNAR1 IFNB1 IFNG IGF1 IGF2 IGFBP1 IGSF21 IKBKB IL10 IL10RA IL12B IL12RB2 IL13 IL15 IL16 IL17A IL18 IL18BP IL19 IL1A IL1B IL1RN IL2 IL20 IL21 IL22 IL23A IL23R IL27 IL27RA IL2RA IL32 IL33 IL34 IL37 IL4 IL4I1 IL4R IL5 IL6 IL7 IL7R IL9 ILK IMPDH1 IMPDH2 INHBB INS IRAK1 IRF2 IRF3 IRF4 IRF8 IRX2 IRX3 ITCH ITGA2 ITGA4 ITGAE ITGAL ITGAM ITGB2 ITGB3 ITIH4 ITK ITPR1 JAG2 JAK1 JAK2 JAK3 JAKMIP1 JUN KCNE4 KCNK18 KCNN4 KDR KITLG KLF10 KLF2 KLF4 KLRC1 KLRG1 KLRK1 KRAS L1CAM LAG3 LAIR1 LAIR2 LAT LAX1 LBP LCK LCN2 LCP1 LDHC LEP LGALS1 LGALS13 LGALS14 LGALS3 LGALS3BP LGALS7 LGALS8 LGALS9 LIF LILRA3 LILRB1 LILRB2 LILRB4 LIPA LNPEP LPAR5 LRRC3B LTB LTB4R LTF LY6E LY75 LYN MAF MAF1 MAFK MAGEA3 MALT1 MAP2K1 MAP3K1 MAP4 MAPK11 MAPK14 MAPK3 MAPK9 MARCHF7 MBD1 MBL2 MBP MC5R MCL1 MCM7 MECP2 MERTK MFGE8 MICB MIF MITF MMP1 MMP12 MMP2 MMP23B MMP9 MRC1 MS4A1 MSR1 MST1 MT-ATP6 MTOR MUC1 MUC16 MUC21 MUC6 MUTYH MYB MYC MYD88 MZB1 NAGA NAMPT NANOG NANOS2 NAPA NCAM1 NCF1 NCOA1 NCOA3 NCOR1 NCR3 NDFIP1 NDRG2 NEDD4 NFATC1 NFATC2 NFATC4 NFIA NFKB1 NFKB2 NFKBIA NFKBIL1 NFRKB NGF NLRC3 NLRP1 NLRP12 NLRP3 NMUR1 NOD1 NOD2 NOTCH1 NOTCH3 NOX4 NPR1 NPY NR1H3 NR3C1 NR4A1 NRP1 NT5E NTN1 NUCLEOLIN NUDT6 NXT1 OASL OGFR OPRD1 OPRM1 ORAI1 ORM1 ORM2 ORMDL3 P2RX7 P2RY11 PAEP PAK1 PAK2 PDCD1 PDCD1LG2 PDCD5 PDE4A PDE5A PDE7A PDGFA PDIA3 PDK1 PEBP1 PECAM1 PELI1 PENK PF4 PFKFB3 PGAP6 PGF PGP PGR PIBF1 PIGP PIK3C3 PIK3CD PIK3IP1 PIN1 PIP PIPOX PIR PITX1 PLA2G2D PLA2G4A PLAU PLCG1 PLEK PNOC PNP PNPT1 POMC POR PPARA PPARD PPARG PPARGC1A PPBP PPIA PPIG PPP2R2D PPY PRDM1 PRKCA PRL PRSS55 PSCA PSG2 PSMB10 PSMB8 PSTPIP1 PTAFR PTEN PTGER1 PTGER4 PTGES PTGES3 PTGS1 PTGS2 PTK2 PTMA PTP4A2 PTPN1 PTPN11 PTPN2 PTPN22 PTPN3 PTPN7 PTPRC PTPRJ PTX3 PZP RAC1 RAC2 RAMP1 RAPGEF3 RARA RASA2 RASA4 RASGRP1 RASSF4 RB1 RBL2 RBM33 RBM45 RBMS2 RC3H1 RCAN1 RECQL REL RELA RELB REN RFX1 RFXAP RGMA RHOA RHOH RIGI RIPK2 RNF128 RPL17 RUVBL2 RYR1 S100A1 S100A11 S100A4 S100A8 S1PR1 S1PR2 S1PR4 SAMSN1 SCAP SDC4 SEC13 SELE SELL SEMA3A SEMA3C SEMA4D SEMA6D SEMA7A SERP2 SERPINA1 SERPINA7 SERPINB2 SERPINC1 SFRP5 SGPL1 SH2B3 SH2D3A SH3BP2 SIGLEC11 SIGLEC14 SIGLEC5 SIGLEC7 SIGLEC9 SIM2 SIRPA SIRT1 SIVA1 SLA2 SLAMF6 SLC29A1 SLC29A2 SLCO1A2 SLCO1B1 SLPI SMAD2 SMAD3 SMAD7 SMARCA2 SMARCA4 SMOX SMPD1 SNAI2 SNAI3 SNRNP70 SNX9 SOCS1 SOCS3 SOD1 SOD2 SP1 SP5 SPARC SPHK1 SPHK2 SPIB SPNS2 SPP1 SRC SREBF1 SRRT SRSF2 SST ST6GALNAC4 ST8SIA2 STAB1 STAT1 STAT2 STAT3 STAT4 STAT6 STK16 SUMO1 SYDE1 SYK TAB2 TAB3 TALDO1 TAT TBL1X TBP TBX21 TBXA2R TEC TEK TERT TEX19 TF TFCP2 TFRC TGFA TGFB1 TGFB2 TGFB3 TGFBR2 THBS1 THPO THY1 TIGIT TIMD4 TIMM8A TIMP1 TIMP3 TIPE2 TLR2 TLR3 TLR4 TLR7 TLR8 TLR9 TMBIM4 TMC2 TNC TNF TNFAIP3 TNFAIP6 TNFRSF11B TNFRSF13B TNFRSF13C TNFRSF14 TNFRSF17 TNFRSF18 TNFRSF19 TNFRSF1A TNFRSF4 TNFRSF6B TNFRSF8 TNFRSF9 TNFSF11 TNFSF13B TNFSF18 TNFSF4 TNFSF8 TNR TNS1 TOB1 TP53 TP53I11 TPH1 TPMT TPO TRAF1 TRAF3 TRAF6 TREM1 TREX1 TRIM21 TRIM27 TRPC1 TRPC4AP TRPC6 TRPM4 TRPM7 TRPV1 TSC22D3 TSHR TSLP TTC3 TTF1 TTN TUFM TXN TYK2 TYR TYROBP UCN UCN2 UGT1A9 ULBP1 ULBP2 USH1C USP15 USP18 VAV1 VCAM1 VDAC1 VDR VEGFA VEGFC VIP VIPR1 VSIR VTCN1 WNT5A XCL1 XCR1 XPC ZEB1 ZFPM1 ZKSCAN7 ZNF366
